Paper: PMC2907696
Gene lists read by software from the paper's tables and supplementary files (Rummagene). Names were converted to human gene symbols, whatever the organism studied; row order is not kept.

Column: 1471-2164-10-381.nxml--Gene_symbol
Caption: their full-length transcript and ranking in the top 10% of hERα responding genes (Table **2**)  List of candidate targets of hERαAFF3ANXA9ARL3ARSGATRNL1C6orf97CELSR1CISHCXXC5CYP24A1DSCAMERBB4FAM63AFSIP1GREB1IGF1RJMJD2BLMBR1MLPHMYBPARD6BPDZK1PKIBPREX1PTPRGRARASFXN2SGK3SIAH2SLC22A5SLC9A3R1SPOCK1STARD10TFF1VAV3
Genes (35): AFF3, ANXA9, ARL3, ARSG, ATRNL1, CCDC170, CELSR1, CISH, CXXC5, CYP24A1, DSCAM, ERBB4, FSIP1, GREB1, IGF1R, KDM4B, LMBR1, MINDY1, MLPH, MYB, NHERF1, PARD6B, PDZK1, PKIB, PREX1, PTPRG, RARA, SFXN2, SGK3, SIAH2, SLC22A5, SPOCK1, STARD10, TFF1, VAV3
